Paper: PMC5445584
Gene lists read by software from the paper's tables and supplementary files (Rummagene). Names were converted to human gene symbols, whatever the organism studied; row order is not kept.

Column: 41514_2017_7_MOESM1_ESM.docx-2-Gene_symbol
Caption: using a primer set specific to the internal 3′-UTR or intronic region (Supplementary Fig. **S3**)  Supplementary Information
Genes (5): ANO5, DMD, LMNA, SGCB, TTN
